Paper: PMC7830297
Source: Rummagene, which extracts columns of genes from supplementary tables. Genes are given as human symbols even where the study used another organism, and not in the table's order.

Column: ijms-22-00816.nxml--Biomarker
Caption: and prognosis [17,18]. In this context, the most promising AKI biomarkers are listed in **Table 1**  AKI biomarkersCystatin CNGALIGFBP7TIMP2CCL14IL-18KIM-1NAGNHE3α/π-GSTALAPAPγGTL-FABP
Genes (9): SLC9A3, LCN2, CCL14, ERAP1, FABP1, TIMP2, IGFBP7, IL18, HAVCR1

Column: ijms-22-00816.nxml--Regulation
Caption: and prognosis [17,18]. In this context, the most promising AKI biomarkers are listed in **Table 1**  AKI biomarkersCystatin CNGALIGFBP7TIMP2CCL14IL-18KIM-1NAGNHE3α/π-GSTALAPAPγGTL-FABP
Genes (6): PTPN11, CD180, IL10, SOCS1, SIGIRR, TOLLIP
